Paper: PMC12441747
Source: Rummagene, which extracts columns of genes from supplementary tables. Genes are given as human symbols even where the study used another organism, and not in the table's order.

Column: SC-016-D5SC05338B-s001.pdf-65-O1; SC-016-D5SC05338B-s001.pdf-65-C1
Genes (10): C5, C6, C3, C12orf57, SUPT20H, C2, PLAC8, C7, C9, C4A

Column: SC-016-D5SC05338B-s001.pdf-67-C2
Genes (7): C4A, C9, C3, C7, C2, C5, C6
